Paper: PMC10326775
Gene lists read by software from the paper's tables and supplementary files (Rummagene). Names were converted to human gene symbols, whatever the organism studied; row order is not kept.

Column: tlcr-12-06-1167.pdf-7-HB-EGF
Genes (7): SELE, BTC, VCAM1, PIGF, EGFR, AREG, EGF
